Paper: PMC5780855
Gene lists read by software from the paper's tables and supplementary files (Rummagene). Names were converted to human gene symbols, whatever the organism studied; row order is not kept.

Column: 12864_2017_4332_MOESM4_ESM.xls-Sheet1-PDGFB
Caption: create directed graphs between signaling entities. The networks are available in Network Controlability Project [3**4**]  Directed PPI interaction informations. (XLS 37 kb)
Genes (550): ATR, CCND1, DAPK1, ANGPT4, CSNK1D, PRKCI, KSR1, TOPORS, HOOK3, MEN1, MAPK1, SAV1, KAT2B, CSF1, PML, PKNOX1, DDX5, TAOK2, EFNA1, PRMT1, COL1A1, PDGFRB, CDK8, CNKSR1, HSPG2, PTPN1, SMAD5, MAP4K4, NRP2, CIITA, PICK1, SIRT7, TRIM33, FKBP1A, SH2B2, COPS5, HRAS, FGF1, AXIN2, DACT2, RTN4, PAK2, RB1, JAK2, PRKCZ, FOXO3, PYCARD, WSB1, GNAS, TRAF3, STK39, TGFB3, SMARCC1, FBXW11, MAPKAPK5, MEF2D, PIM1, PPM1A, EFNA3, KAT5, HDAC6, SMARCAD1, CDON, THBS2, ARHGEF25, ERBB2, TAB3, GRN, SOS1, PASK, STK24, CDK1, PIK3CG, PDPK1, PRKAA1, MECOM, NUMA1, RAF1, HDAC1, SKI, EGFR, SKIL, XPO1, LRIG1, CILK1, PTPN11, SEMA3F, PLK1, CSNK1E, GZMA, ARRB1, PSTPIP1, FGR, EFNA5, CAMK2G, SHH, TFAP4, DUSP19, TGFB1, PTPN22, RYBP, MET, CHEK1, TAB1, PRKG2, RPS6KA3, HDAC3, IER3, PPP2R5A, POFUT1, UIMC1, PLK2, NONO, PIK3AP1, SMAD6, KHSRP, CCNC, TIAM1, TRIM28, RRAGC, KPNB1, MAP2K1, NCK1, CRKL, PTPRD, MST1, NEK9, STK11, RND1, NCBP1, RPL5, CLK1, SRSF7, TNFRSF13C, BMPR1A, TRAF2, SP2, FGF10, BRSK2, TNKS, SMAD9, EPHA2, TYK2, PRKAA2, PPP6C, THBS1, NLK, RASGEF1A, SNIP1, UBE2I, ICAM1, E2F1, TP53, MELK, IL1R1, CDK9, FN1, PAK3, MAPK8IP1, MAPKAPK2, TFG, PRDM16, CASP3, CHUK, MAML1, ANGPTL1, MAP3K7, FGF4, IGF1R, PAX3, GRB10, PTPRH, MAP2K2, TGFBR2, CDKN2A, PPP1R15A, PIM2, RPS6KA5, XBP1, SRSF3, NUAK1, WWTR1, RPS6KB2, TAB2, AXIN1, MTMR4, PTPRB, FLNA, TLE2, TLR4, DUSP1, ROR2, SKP1, MAP3K5, TNF, MAPK10, ATM, TOPBP1, SRGAP3, PTK2, USP9X, GSK3B, EIF2AK2, ACVR1B, CDKN2AIP, AKT3, RAC1, GRK5, TP53RK, FYN, BUB1, NTRK1, CAMK4, BCAR1, TSC1, H2AX, BARD1, RASGEF1C, MDC1, KRAS, RASGEF1B, IL15, NRG1, THRAP3, PIAS3, BRCA2, PIK3R1, PALB2, TRAF1, PTPRJ, SHC3, SFN, CLK4, RSPO2, AREG, SKP2, AURKA, CDC25A, PTPN2, MYC, CDC7, HIPK2, GPER1, RASSF1, PTN, TGFB2, RABGEF1, ITGB4, CAMK2B, VEGFC, PICALM, ANGPT2, STK3, CAMK2D, KPNA3, PRSS21, PPP3CA, RABEP1, INSR, AMER1, NUMB, MAPK9, INVS, EID2, CDKN1A, WNT3A, PRKACG, RFX1, FBXO11, PTPN9, VHL, EIF3I, ABL1, DVL3, SRC, PRKCH, BAIAP2, IGF1, PRKCG, GDF6, DVL1, PKN1, HNF1B, IKBKB, BRCA1, PRKCA, IRAK1, CDKN2C, FIP1L1, SIAH1, NR2E3, PPP2R2A, STK4, LCK, PLK3, MAST2, GNAT1, TP53BP2, LTK, RASSF6, MAPK11, WDR83, FNTB, FGF6, CDC42, COL18A1, RANBP3, NOG, MEF2A, FRAT1, RSPO3, NEDD4L, GRB2, PAWR, ERBB3, GSK3A, PLRG1, BTRC, BMP10, PRKG1, RAD50, ATG16L1, PTPRZ1, USP6, CDK2, KPNA6, FANCM, WWP1, PRKCE, MAPK3, SNW1, TNFSF4, MAPK8IP2, RRAGD, BMP4, PTPN6, UBR2, PRKDC, DUSP26, SERPINC1, PRKCD, NRAS, CAMK2A, SMAD1, TNIK, MYLK, MAPK8IP3, DLK2, RXRB, NFKB2, PTPN12, RAD9A, KAT2A, SMAD2, PRKACA, ADAM17, ITCH, SMAD7, CSNK1G2, TEK, SH3RF1, NCOR2, CTNND1, CDK5, PTK2B, JUN, SOS2, ALK, PDGFB, PAK1, UBR1, MAPK13, ABRAXAS1, SMURF2, FGF5, PTPRF, CASP6, RHEB, MDM2, GNAI3, FGFR1, RIN1, SIRT2, IGF2, HDAC2, PKM, CDK11A, MAP3K1, RAD1, PTPN13, PCSK7, EFNA4, ABI1, DTX1, GPC4, BNIP3, AKT2, BTK, NTS, CDK6, RIPK2, EFNB1, BCL2L1, NFX1, VRK1, FNTA, PIK3CB, VAV2, ANGPT1, RPS6KA4, SFRP1, DYRK1A, MAP2K4, MEF2C, CSNK1A1, NTRK2, PRKAB1, DUSP7, CAMKK1, TRAF6, CDK20, CAMKK2, NDRG1, WNT5A, PRKAG1, PPP2CA, ROCK1, TIRAP, PEBP1, MAP2K7, TRIM24, HMGB1, TNFRSF1B, CDK4, PSMA7, POU2F1, ZFYVE9, PSMA5, NUP214, DYRK2, MTSS1, CTNNB1, SIRT1, GNAO1, UCHL5, EPHA3, NCOA2, AURKB, SEMA3C, DUSP10, EEF2K, GNAI2, MAP4K5, AIMP1, BMPR2, BMX, PRKACB, SFPQ, FGF2, PIAS1, CTDNEP1, SMURF1, SNX9, HSP90AA1, INCENP, MTOR, LYN, PRKD1, MYD88, TAF1, ARRB2, BCL3, CHEK2, TJP2, IRF1, EFNA2, PHLPP1, DHH, KNL1, SGK1, ILK, NCOA4, ERBB4, FGFR4, IHH, TTL, DNM2, TUBB, RPS6KA1, EP300, FOXH1, FKBP8, RPS6KB1, EGF, CDK11B, C1D, TSC2, CCL25, SMG1, PPM1D, CBL, TTK, EIF2AK3, PRKCB, GATA2, RNF111, TRADD, PAK4, IRS1, NOS1, SEMA3A, PPP1CC, COL2A1, PLCB1, RXRA, DAXX, STMN1, INS, BAD, USP7, DAPK3, TAOK1, PSMA6, RAPGEF5, STK17A, TGFBR1, KAT6A, CDK7, PPP5C, PIAS4, CNKSR2, RPL11, MAPK14, WNK1, TAOK3, SPP1, RET, DUSP4, TXK, ULK1, GMPS, GOPC, RPS6KA2, JAK1, AKT1, CDC5L, MAPK8, CSNK2A1, SMAD3, MUTYH

Column: 12864_2017_4332_MOESM4_ESM.xls-Sheet1-PDGFRB
Caption: create directed graphs between signaling entities. The networks are available in Network Controlability Project [3**4**]  Directed PPI interaction informations. (XLS 37 kb)
Genes (650): RAB4A, RACK1, MAP3K7, CDKN1A, ASIC1, LIPE, HNRNPK, RBBP8, ROR2, NRP1, BCL2L12, VIM, ACACA, NTSR1, PTPN6, TSC2, MAPK14, DNM1L, OXSR1, GRAP, IKBKG, NCOR2, TOP1, ADAM17, JUND, LATS2, PIKFYVE, FAS, RPS19, GLI2, SREBF1, TRPV6, SNW1, NFKB2, LMNA, NFE2L1, SGK3, BCL2, STK3, MME, TUBD1, LGR5, HDAC7, FKBP8, STAT3, SMURF2, LRP6, RIN1, H3C12, PIK3CG, PARD6A, EPHA5, KARS1, PPP2R5C, STAT6, CLTC, DDB2, CDK8, PAK4, APC, CRY1, TNS3, EZH2, NPM1, CTNNB1, ITGAX, CD44, PRKCA, LGR4, SMAD4, PKN2, SMAD7, ERBB4, KDR, MCM4, LDHA, PPP1R15A, YTHDC1, TGFBR2, STK24, IRF1, PDK1, FRS2, BIRC5, H2BC3, WASF1, GNAQ, MAPK1, IL15RA, TRIM28, YY1, IGF2R, MYO1C, SMAD3, SIAH1, GNA11, PLEC, HNRNPD, BMPR2, ADCY1, CCND3, NR3C1, HOXB1, DSN1, CTNND1, MDM2, TUBB4A, PLEKHG6, MST1R, ITGB1, PRKN, FOXO3, RPS6KA1, ITGA2, NCOA3, SLC12A6, EEF2K, TXK, RACGAP1, EIF2S2, IER3, PSEN1, TUBB2A, NDC80, PLK1, RFX5, NOTCH1, RAB5A, AIRE, KIF2C, HNRNPL, CARD11, ERF, KSR1, BORA, IRS2, RAC1, IRS1, ALK, HNRNPA1, TUBA3D, ARHGEF2, YWHAZ, NEK7, MAP9, ITGB5, MTOR, PTPRS, RXRA, RBPJ, WWOX, ARF6, RPS6, PRDX1, APP, CCND2, SNCAIP, TP73, SGK2, EIF4EBP1, SMAD9, CBL, PPP1CC, STK39, SGK1, ABL2, PDGFRB, MARCKS, MAF, SEC16A, KPNA2, ACTN1, ROBO1, RYK, CSF2RA, NOTCH4, SHC1, MOB1A, FGFR2, NINL, SPAG5, LASP1, EPHB4, LCP2, AKT3, SRC, JUN, GSK3B, WWTR1, HDAC1, MYLK, MOB1B, MNX1, VEGFC, SHC3, VAV1, WRN, TCF7L2, INSR, CEBPA, ERCC6L, MAP2K3, MAP2K6, STK38, HDAC4, BCL2L2, ERBB3, MYOM2, PDGFRA, TLN1, PPARGC1A, PBX1, ARHGEF18, ATRIP, RHEB, EIF4ENIF1, DIAPH2, BMPR1A, TP53, EIF2B5, WNT4, CRTC2, MEF2A, RPTOR, IKBKB, CSNK1E, CAT, CTLA4, NOS3, MSR1, HOXD3, CDKN1B, NR1D1, HDAC5, UGT2B7, TCF3, APBB1, EIF2S1, PDHA1, TGFBR1, NEFH, PHLPP1, NEB, TRAF6, CRTC1, DES, DCLRE1C, CDC25C, SPEN, TNFRSF4, CD47, HOXD10, PSMA7, FLI1, MARK3, PDPK1, CHMP4C, UHRF1, TBC1D1, HIF1A, GRB2, H2AX, BAX, RPL13A, PASK, SMAD1, SPTBN1, SP1, POLH, MET, KNL1, CDK6, MYOD1, KRT8, CRK, FGFR4, VCP, BAD, CUL1, ULK1, NEK6, NFATC3, SAV1, MEF2C, HSPA9, ITCH, GHR, PLCG1, ABI1, ZYX, E2F1, TWIST1, HNF4A, MAZ, CDK1, TUBA8, EIF2AK3, KAT5, CAMKK2, PLCG2, ATN1, RRN3, TIE1, CDC25A, RELB, MCM3, PML, IRS4, WNT3A, FLT1, FZD2, NDRG1, TICAM2, NDRG2, DAXX, GPX1, NUMA1, HRH1, PKN1, RAF1, GSK3A, HDAC3, FZD8, EIF3F, AXIN2, VHL, ERBB2, GBF1, EPHB2, PRKCQ, MAFA, PIK3C2A, HIPK2, CALD1, HSF1, MYH9, HNRNPM, IGF1R, CCNC, AXIN1, RIPK2, DOCK7, CRKL, EEF1A1, TTL, RASSF1, KAT2B, IRF8, NR4A1, STK4, MYC, WT1, HNRNPC, RUNX1, PLAGL2, HDAC9, PIK3CD, CREB1, CNBP, PAK1, HMGA1, AIMP1, INCENP, MAPT, PABPC1, MAP4, GRB7, PGM1, WNK1, MYH10, CBX3, MITF, ATF1, PRKCE, PRKAA1, TUBG1, BHLHE41, PAPOLA, IRF3, PIK3R1, CRMP1, PRKCZ, HNRNPU, DVL1, STMN1, RAD51, LRP1, NRP2, PLD1, NFKBIB, FZD6, TUBA4A, CTTN, IL16, DVL3, ZNF692, DCX, SMAD2, MAP3K1, MAP3K4, TPH2, DBF4, NOTCH2, SEC16B, HOXB3, CILK1, MAPK9, RBM38, PFKFB2, NXF1, BCAR1, ATR, EPHA2, AKT2, WNT1, PCYT1A, BRCA1, ADD1, HOXD9, RPS3, MLXIPL, EP300, ABL1, TNIP2, PER1, MAPK3, RUNX2, CCNE1, H4C16, SMARCE1, HOXD11, CALM3, FANCD2, CCNT1, MAP1B, DNM2, BUB1, DPYSL3, FGFR1, USP6, FOXO1, PIK3CB, NACA, MAP2K1, TRAF2, SYNCRIP, STK38L, MELK, NCK1, MUC1, LINGO1, PIK3R2, SNAI1, RAN, TOPBP1, GYS1, DPYSL2, RPS6KB2, MAP3K5, LRP5, TRAF1, XPC, TUBB3, GFAP, SIRT1, MAP2K4, FOXO4, MAPK8IP3, BMP4, TUBB, PLAG1, KCNJ1, FOS, XBP1, HOXA1, SPTLC1, DDX5, ATF2, NR2C2, SKIL, RBL2, ITGAV, SMAD5, GFPT1, LAT, EIF2B4, SRSF2, SUPT5H, CASP9, HOXC6, KLF5, PIK3R3, PFKFB3, UBA1, POU2F1, MAFB, ROR1, DLG4, SFN, AR, TEK, PKMYT1, SKP1, KIF3A, SYN1, PTK2, CD247, TUBA3E, GLI3, TNFRSF1A, ANXA2, NSF, FZD5, RAD21, SKI, LEF1, NOTCH3, PRKD1, KLC2, TIRAP, BRCA2, NEK2, STIM1, PRKAA2, BRAF, PGAM1, BECN1, AKT1, PRKAB1, MEF2D, IL2RG, EIF2B1, PGR, H1-5, KRAS, TUBB4B, ELK1, SFPQ, PPP5C, BCL2L11, BAK1, ETS2, FZD3, MAP3K14, DVL2, SET, TUBB6, MYD88, MCL1, DYNLRB1, MAP4K1, CKAP2, BAIAP2, PTCH2, F3, CARD9, NUDC, KHSRP, FLNA, HDAC2, EPHA3, EIF2B3, NBN, NUMB, MAPK8IP1, TRAF3, IRAK1, PPARG, MAPK8, BMPR1B, CDK11B, PELP1, BMAL1, IRAK4, MYBL2, ESR1, MAP2K2, RPS6KA3, CSF3R, WNT5A, MN1, CCND1, HSPB1, ACTN4, PER2, PPP1R12A, ATXN10, CEBPB, CTBP1, LATS1, MAPRE3, RET, CFTR, DUSP1, APLP2, YWHAB, EEF2, NLK, ATM, TLR4, FBXO4, BCL2L1, CIITA, RCHY1, H3-3B, ADRB1, EIF2B2, TUBA1C, RECQL4, STX1A, FZD1, CEACAM1, RNF8, RPS6KB1, MAP3K20, NFATC2, NSUN2, NGF, AURKB, GJB2, CLOCK, RHOA, PARN, TUBA1A, PLSCR1, RB1, DLC1, RELA, PIK3CA, CDC25B, CDCA7, MDC1, TP53RK, YAP1, RAD9A, PRKCB, TNF, EGFR, PPM1J, PRKCG, PDCD4, IRF5, MAML1, GPHN, STAT4, CCR9, TUBA1B, ISCU, PTEN, DAPK1

Column: 12864_2017_4332_MOESM5_ESM.xlsx-Sheet1-NRP2
Caption: the molecular alteration of the cancerous cells [32], we obtain directed PPI network of 1**5**  Targets genes related with pancreatic. (XLSX 12 kb)
Genes (167): NACA, DBF4, TGFBR2, BMPR1A, DYNLRB1, PPP5C, GZMA, KPNA3, RCHY1, PRKAA1, TTL, MYOM2, PLCG2, TNFSF4, KPNB1, RIPK2, NCOR2, MAML1, STX1A, MELK, AURKB, GSK3B, PRSS21, TUBA1B, TOP1, XBP1, PTPN9, SERPINC1, XPC, PELP1, IL15, KRAS, NCBP1, SFN, PPP1R15A, CIITA, MN1, PTN, DUSP7, NRP1, ATXN10, FLI1, THRAP3, HNRNPA1, TNKS, PAPOLA, TUBA1C, ERCC6L, ITGA2, MYBL2, CEACAM1, HSPA9, RBL2, MAPK8, IRS4, CARD9, CRKL, MAST2, PLRG1, ADAM17, MAP9, FOS, ABL1, VCP, MYD88, INVS, ERBB2, DNM1L, HMGB1, RPS6, ITGAV, STAT4, NUDC, RAB5A, NXF1, PSMA6, PTCH2, CCL25, HDAC3, XPO1, DLK2, RPL5, TUBB, TGFBR1, ETS2, DLG4, KAT2B, PIK3CB, RAN, ISCU, DAXX, KPNA6, DLC1, ERF, PTPRZ1, INSR, RPS19, UBA1, DAPK1, PRKAG1, THBS1, MCM4, PCYT1A, ADCY1, SMARCE1, PKNOX1, DCLRE1C, SUPT5H, USP6, CSNK1E, LGR5, RAD51, EIF3I, RUNX1, KARS1, TRAF1, BRCA2, EEF2, ADD1, RPL11, MSR1, SMURF2, PARN, RPTOR, SKP1, DNM2, ROBO1, CDK11B, TLR4, HNRNPC, NR1D1, POFUT1, RPL13A, UGT2B7, HSPG2, NTSR1, CILK1, TRPV6, KIF3A, TPH2, PDPK1, EIF2B2, TOPBP1, TXK, TIE1, STK24, PRDM16, MST1R, EIF2S2, RPS3, EPHB4, TCF7L2, EIF2AK3, CNBP, NDRG1, CLTC, MITF, MAP3K7, LTK, CCNC, WNT5A, HRH1, ALK, STK3, PIK3C2A, TNIP2, IGF1R

Column: 12864_2017_4332_MOESM3_ESM.xlsx-Sheet1-DCHS
Caption: is genetic and epigenetic alterations, which allow normal cells to over-proliferate as tumor cells [**3**]  FDA genes in directed PPI network. (XLSX 27 kb)
Genes (701): ALK, GPR18, RDH8, MCAT, GSTK1, CMC2, MMAA, ADA, PARP2, RDH14, NPR2, KCNK6, VCAN, CTH, FAS, KCNN3, ACY3, TSHR, GLRA2, KCNA6, DRD2, KCNQ4, SULT1E1, CD33, BCAT1, NR1H4, PSMD2, PRLR, IDE, PDE8A, CNR1, CHUK, MMP26, IVD, FGFR1, GRIK2, PECR, RXRB, AKT1, KCNC2, GANAB, MET, CBS, TLR9, CD52, PRG4, SERPINF2, FFAR1, HBB, PLOD3, PPIA, FRK, FOS, RAMP1, SERPINE1, PDE2A, LTC4S, GRIA3, PTPRS, HRH1, DLG4, PTPRE, FPR1, SLC25A2, PPIH, ACOX1, FADS2, FDPS, PCSK2, LPA, TEK, PTK6, RET, SLC25A6, TRPM8, RFK, EGFR, IL12B, TF, PROCR, GNRHR, DHFR, MAP4, COX7C, SMPD1, CD44, NOS2, SYTL4, KCNH7, HCAR3, CTRB1, PHYH, GLP2R, PPARD, FGFR4, IL2RB, CD86, RORB, NOS3, JAK3, ALDH2, PIK3R2, CSF2RB, IL1A, C1QC, AGXT2, BAAT, MGMT, GSX1, LIPG, FGF1, SCN5A, PARP1, IL6, ABCG1, AIFM1, DDC, ENPP1, MMP3, MMP8, GCSH, HNMT, LCMT2, MMP19, SRC, SIK1, AMHR2, RARB, PPIC, MMP15, PROS1, GLDC, GPX8, MGST1, PIM1, IL1B, GSTA3, LCMT1, MMP28, IL3RA, NPR3, LRP1, ADCY1, ADH1B, CPT1A, P3H3, FTCD, ACAT1, GATM, CARTPT, PARP3, CFTR, FDX1, ACVR1, CD1A, PPIF, KCNB1, IL1R1, FCGR1A, GPX6, TNNC2, SCN4B, FABP6, JAK2, CREB1, BCR, KCNN4, PRG2, AMT, CSF1R, IL2, SYNM, PDE1B, CRBN, MT-CO3, TPH1, FGFR3, VDAC1, DRD1, SYT2, GNMT, TOP2A, KCNQ3, GSTM4, GPX7, GRIK1, HPGDS, GSTZ1, HDAC1, BTAF1, ESRRG, S100P, CCN6, AOC1, TACR1, ASPA, GRB2, GGPS1, SYK, IL6R, CPT2, SDC2, DDR1, PDXK, NTRK1, MMP7, MPL, ACSL3, MAEA, APEX1, AGTR2, VSX2, MGST2, ABL1, IL2RA, ABCA1, CD3E, NR3C2, GSTA4, DPYD, MUC2, ADK, ARAF, MMP25, DDAH2, DGKA, ATP4A, JUN, CSAD, MMP27, MMP21, KCNA1, SSR2, FADS1, KCNQ2, ACE2, SCN2B, MMP9, P3H2, PPIG, KLK1, OPRK1, NPR1, SLC25A10, GSTM1, HDAC8, VDAC3, RRM1, ADH1A, HSPA9, TOP1, C1QB, C1R, NEK11, GCAT, ABL2, KCNC3, PDE9A, NISCH, ASIC1, DLD, KCNK9, KCNA7, FGFR2, TFPI, KCNQ1, FGF2, GPX4, PCCA, SCRIB, HDAC9, NEURL1, PLPBP, PLCL1, KCNA3, RRAGC, SCN8A, GLRB, CDO1, NR0B1, FYN, ASNS, GGT1, PON1, IGF2R, PTGIS, SV2A, NEU1, TADA2B, EDNRA, CNGA1, SCN9A, COX6C, PDE8B, RENBP, GSTA2, ERBB4, PADI2, KCNN1, NR3C1, CDK6, PTH1R, TLR2, RNASE3, CCKBR, NAGK, SERPINB2, P2RY12, PDPK1, KCNQ5, LAT2, PDE7A, RARA, NCAN, NTSR2, IL2RG, FABP2, CCND1, HDAC6, HCAR2, FOLR3, CDK2, GPX1, CDK4, ITPR1, VDR, PROZ, KCNJ2, TLR4, RDH13, DRD4, DGKD, MAPT, MMP24, SLC18A1, TP53, EGLN2, MCCC1, GSTO2, MMP16, CCKAR, IFNG, OAZ1, PLOD1, PPP2R1A, MMP14, OTC, DHRS4, RYR1, PROC, ALDH5A1, RAMP2, ASIC2, NFKB1, HDAC2, PPARG, ANO1, GSTO1, TAF1, CDK15, CAMLG, PISD, KEAP1, PDE7B, KCNA2, DGKG, ITK, CD247, KCNJ4, ADRB2, LDLR, SSR1, FGF4, VAMP2, ABCC8, GSTM3, MTRR, NFS1, MYC, SMO, CCL2, LTA, GSTT1, RDH5, VCAM1, SCTR, GSTM2, RDH11, SH2B3, RHOB, SLC1A4, PDE4D, CTLA4, PRDX5, COX5A, IKBKB, FAAH, CNR2, PADI1, CD55, COMT, NOXO1, HDAC3, DDR2, ACACB, CD3G, ACHE, LMAN1, CRP, RAMP3, DRD3, EDNRB, LIAS, CSF3R, TRPA1, EGLN1, OAZ2, MAP2, AOC3, CASR, MMP12, TLR8, GRIA2, DDAH1, RLBP1, ANXA1, SHBG, FN1, IL3, CALCR, PCSK1, MCCC2, KCNN2, SSR3, GSTM5, EPHA2, CMC1, KCNB2, SCN1A, BHMT2, PCCB, DCK, MC2R, SLC31A2, OAT, FLT3, NR1I2, GHRHR, AHR, RXRG, PLAUR, DNMT1, IMPA2, GAMT, SLC32A1, GUCY2C, PDE4C, PTGR2, DAO, PPIB, KCNK3, PDE3A, EGLN3, ACACA, NNMT, NRP1, CD4, PDE1A, ASGR2, GSK3B, PADI3, IL5, INSR, KDM5D, MMAB, MT-CO2, MTAP, DRD5, KCNE1, CSF2RA, XDH, TRPV3, SCN3A, ORM1, RXRA, NQO2, CD80, MGA, KCND3, ACY1, CALY, TGFB1, CCR5, S1PR5, ABCC9, SYNC, GCDH, EPOR, GAA, BRAF, BCL2, CD19, TPK1, TLR7, KYNU, AQP1, IGF1R, CASP1, MMP17, ESR2, FOLH1, BTK, THRB, CTNS, GSTA1, SAA1, ADRB3, PDE4B, LIMK1, SMOX, CYCS, TMLHE, PADI6, TNNC1, MTOR, ASPH, KCNK1, ANXA2, P4HTM, OPRM1, KCNH6, PDE5A, PSMD1, STMN4, AJAP1, HSPA5, TERT, GRIA4, GLRA3, OPRD1, GLP1R, PLAT, SRPK2, AMBP, PPARA, PANX1, ERBB2, ACADM, RARG, EGF, CASP3, DHRS3, ADRB1, CD2, LRP2, PYGL, ACSL1, LRAT, AGTR1, COX7B, SCN1B, KCNA5, COX5B, GPX5, CLCN2, PRKDC, PTH2R, MMP13, NCKAP1L, NPY2R, PLOD2, OAZ3, LYN, TXNRD1, MMP10, GLYAT, SCN2A, APOE, VAMP1, KCNC1, KCNH2, NFKBIA, GANC, S100B, ASMT, KCND1, HRH3, C1S, VEGFA, ABCD2, DPEP1, ERO1B, IMPA1, SOAT1, KRT8, P2RY2, RDH12, GLRX2, TAAR1, PDE3B, TBXAS1, RAF1, PDCD1, PLIN3, ST14, NQO1, GPRC5A, VWF, HPRT1, AMD1, PADI4, TNF, HINT1, SRR, HRH2, SLC18A2, MMP2, NTRK2, VDAC2, PTK2B, GSTP1, SOAT2, BHMT, IGFBP3, CYP21A2, P4HA2, DPP4, TOP2B, CHD1, HRH4, NGF, MCFD2, HAGH, FOLR2, RAC1, BLVRB, PLD2, MT-CO1, ESR1, HIF1A, ACSL4, KCNK2, TNK2, COX8A, PLD1, ACADS, RB1, GRM5, NAGPA, PDE4A, GRIA1, ACAD8, PGF, NOS1, JAK1, VEGFB, ICAM1, SLC25A15, KCND2, KRT7, GSTA5, SMS, MMP1, NPSR1, HCK, SCN4A, TRPV1, MGST3, KIT, NCKAP1, AVPR2, PYCR2, ACE, MMP20, TADA2A, GHR, CXCR1, NFKB2, KCNA4, CALR, LCK, GLRA1, CUBN, BCAT2, CXCR4, GPX3, P4HA1, NID1, P3H1, FSHR, HMMR, CXCL12, GP9, MMP11, C1QA, SCN3B, TPMT, ACSS2, GPX2, MAP1A, CD3D

Column: 12864_2017_4332_MOESM7_ESM.xlsx-Sheet1-PIK3CB
Caption: [41] as is listed in (Additional file 6: Table S5). The network consits of 4**7**  FDA genes in pathways network. (XLSX 18 kb)
Genes (691): PPP1R1B, SRM, ALDH5A1, KIR2DS1, GNPDA1, BID, CACNA1F, PLB1, HLA-G, TOMM40, CD8A, UGT1A4, LGMN, CKM, PTGES3, ALDH9A1, H4C7, HLA-DQA1, TNFRSF10C, H4C16, ATP2B1, CPS1, H3C10, INSR, ADCY6, NFYA, ATP1B1, PRODH2, CACNA2D3, RAC1, PTPN11, GGT5, XIAP, GNAS, TPM4, CYP2E1, CDK5R1, H2AC11, ACTN3, H4C6, GFPT2, MIOX, ATP1B4, NGEF, RARA, HLA-B, RYR2, GNB4, PLXNA1, UNC5D, STX1A, MAPK10, ACAA1, H4C4, AKT1S1, GNG4, CYP4F2, GPT, FXYD4, HRAS, ATP1A1, AZIN2, HDAC1, MAP2K6, ADCY7, HAT1, MAP2K2, PRKCA, BIRC3, PTPN6, TAP2, NFKBIB, SEMA4G, IL3, ADRB1, H3C4, CPT1B, VCAM1, SEPSECS, CALML6, H2AC17, TNFRSF10D, CAMKK2, AKT2, GNG5, MAP3K14, ACSBG1, PRKAR1B, CACNB2, NIT2, CREB3L3, ACTN4, NARS2, MAPK14, BDNF, PGM3, HDAC3, EPHB3, KIR2DL5A, TGFBR2, RAB14, EEF2K, CD4, ALOX5, PPP1R1A, OAT, EPHB4, NECTIN1, GYS1, PRKCG, SGK1, TRAF2, H3C8, DDO, INS, APAF1, P4HA1, LAP3, CAMK2B, HK3, PAK3, H2BC3, MAP2K3, MAP3K5, H2BC17, ATF6, CTSS, H2BC15, HEXB, CIITA, CACNG6, CPT1A, GRIA1, NCK1, PARD3, CD80, PLA2G6, HNF4A, H3C2, AGXT, NPL, H3C14, GNB3, H2AB2, STAT5B, UGT2A1, H2AZ2, KLRC4, H3C12, ASPA, CSNK2A2, NANS, EPHA1, H4C11, WASF2, GPX1, SERPINB10, NAE1, CEBPA, IRS4, CKMT1B, MTFMT, MYH6, PFKFB3, TBC1D1, PTPN1, PGM1, CAB39, ACTG1, KIR3DL3, PTPRF, CHIA, ADCY5, TNFRSF1A, PIK3CD, CAPN2, MYD88, GRIA2, H2AC12, UGT2A3, HLA-DRA, MAPK12, JUN, G6PC1, EIF4EBP1, DERL1, CTNNA1, GAPDH, ADCY8, CD74, TLR4, PPP2R5D, ICAM1, NARS1, H2AC4, EFNA5, TCF7, HLA-C, KLRC3, ADSS2, ACY1, JUP, CAMK2A, BCL2, GATC, PRKAB1, SOCS3, FOS, GFUS, UGT1A1, TAP1, NFYC, FCSK, PDPK1, CD14, SRC, NAGS, HLA-DQB1, SLC9A1, EFNA1, CACNA1D, PRPH, PTPRB, PRKAA1, CAD, TNNI3, ITPR3, CTNNB1, GNAQ, ITPR2, JMJD7-PLA2G4B, ATF2, UGT2A2, IFNG, H2AC1, H4C15, PLA2G4A, PRKAR2A, EIF2AK3, RAC3, TPM2, PPP2R3A, SSX2IP, YES1, CBR3, GAD2, CTSB, HK1, NCK2, PLXNA3, MARS2, MYL4, SERPINB1, CCNA2, H2AC25, SERPINB13, CD8B, STRADB, SCNN1B, CACNA1C, APOE, ADCY9, CD36, H4C12, CRTC2, ACACB, CALML5, RUNX1T1, IL1R1, H2AC20, RPTOR, IL1B, CASP8, CYP2B6, SCN1B, NEFL, GNAI3, IGF1, PKIA, NR3C2, SCN4B, PTGES2, CYP4A11, ULK1, GNG7, CMAS, VCL, CYP4F8, MAOB, AOC1, BAIAP2, PTGS1, CYP2C9, KLRC2, G6PC3, H2AC16, H3C11, LIMK2, GLUL, MAPT, STAT3, SREBF1, NFKBIE, RFXANK, OTC, H2AC7, NTN1, ATP1B3, PLA2G12B, EPHA5, PLA2G4E, APBB1, ASS1, CACNG3, FES, UGDH, H3-3B, SAT1, H3C6, LTC4S, PLXNA2, PRKCQ, EPHA7, LIMK1, PPP3CB, ARC, ARHGEF12, CREB5, RFX5, PPP2R3C, HLA-DOA, H4C9, GRIN1, CALM3, LIPE, DCC, ATP2A2, PDYN, TPM1, ADRA1A, ADIPOR2, EPHB6, HDAC2, GRIN2B, HEXA, TGFBR1, PLA2G2E, NGF, ALDH1B1, UGP2, ABAT, RIMKLB, GRB2, CDK5, HK2, PPP1CA, CAMK2D, F2RL1, STAT5A, PPP2CB, CD40, PLA2G3, RAF1, ERBB2, PPAT, PPP1CC, PLA2G2C, AKT3, RAB5A, CASP6, TNFRSF1B, RHOA, PPP2R5A, TNNC1, CKMT2, UAP1, SERPINB9, AFDN, SEMA4A, GRIN3A, H2BC11, GNAI1, H2AB1, FYN, EPHB2, FADS2, HKDC1, TNFRSF10A, PCK2, IQGAP1, UGT1A5, CREM, ASPNAT, RELA, SLC8A1, IL1R2, MTOR, SEMA4D, SEMA4B, PLA2G2F, ITGAM, ADCY3, FGFR1, ALS2, PPP2R2D, NOS1, PLXNB1, PSTK, PRKAG1, MPI, QRSL1, CHIT1, GNG8, H2BC9, RAB8A, ALDH3A2, CRH, H2AX, AGTR2, GYS2, ARG2, PPARD, PTK2, H2AC18, ACTN2, ITGB2, PRODH, NEFM, SMAD2, KCNJ1, CREB3L2, PIK3R5, H3C3, CTSL, PYCR3, TJP1, PFKFB2, SELE, CNDP1, H2BW2, NPY, EPHX2, GPX3, GNA15, ATP1A4, RAB2A, IRS1, EPHA6, H2AC19, STRADA, GPX2, H2AZ1, CPT1C, PIK3CA, IRAK1, IRAK2, CREB3L4, DSC2, PAK1, PPARGC1A, KLRD1, MAPK1, UGT1A9, PPP2R3B, CYP2C19, GPI, FASLG, MAPK11, H2BC18, GALT, ATP2B3, GOT1, TNFSF10, PSME3, BAX, TAPBP, HBA1, DRD1, PFKFB4, GNG3, WASF3, FLT3, CACNG5, PRKAG3, GLS2, MYL2, RIMKLA, UGT1A8, UGT2B7, RND1, SLC1A2, EFNA2, HLA-DRB3, FXYD2, KIR2DL1, CSNK2A1, PLA2G2D, KIR2DS2, HLA-DPA1, KIR2DL4, CTNND1, AGMAT, PRKAA2, GPX6, BIRC2, POMC, BIRC7, CCNA1, RPS6KB1, RAB10, FADD, NFYB, UGT1A6, H2BC5, H4C2, CAMK2G, IGF1R, GNB1, PTGDS, NEDD4L, NECTIN2, KCNE1, TLR2, PLCB2, PPP3CC, LEPR, GNE, ACTC1, HDAC9, CACNA2D1, GRIN2D, TSC2, PPP3R2, ATP1A3, KIR2DL2, GALE, GMDS, PLAAT3, GNGT2, CD86, PPP2R5E, PPP2R2C, PYCR1, PTGIS, DSG2, PLA2G12A, GAMT, ATF6B, MYC, LMO7, MAP2K1, PTGES, CDH1, PPP2R2A, SCN5A, PIK3R2, CASP9, CTNNA2, AKR1C3, ADSS1, PRKAB2, CACNG7, BAD, CAMK4, L3HYPDH, ALOX12B, IDO1, GNPDA2, BRAF, ADRA1D, PPP3R1, CFLAR, ACSL6, PLA2G4C, PMM1, PLA2G1B, H2AJ, EFNA4, H2BC1, MYL3, MAOA, LEF1, CSNK2B, CSF2RB, RAB11B, ADCY1, H2AC13, ARG1, LTA4H, SCD, PRKAG2, PAK2, TBXAS1, SMOX, ACP1, TLR9, ACTB, MAP3K7, ALOX12, CARNS1, MET, PSME1, CREB3L1, PPARG, HBB, FARP2, H3-3A, ALDH2, RGS3, CACNB4, RAC2, HDAC7, LRP1, IL1A, TRADD, PPP2R5C, PSEN1, ATP1A2, MACROH2A2, CAB39L, GATM, NLK, PPP2R1B, GATB, HLA-DMA, NRAS, GMPPA, IL4I1, PRKACB, ACSBG2, SOS1, MAPK8, ACOX1, EFNB3, PPP3CA, PIK3R3, HLA-E, GNB2, LEP, ADRB2, AKT1, AGXT2, KRAS, KIR2DS5, RIPK1, EPHA3, H2AC8, CALM2, PRKAR1A, DAG1, CYP2J2, ADORA2A, GNG10, RENBP, H4C1, DAO, ROBO2, RFXAP, UGT2B17, ARAF, CASP12, SEMA4F, SNAI2, IRAK3, GAD1, LAMA2, EPHA2, H4C13, H4C14, GLUD2, HLA-DOB, SAT2, WASF1, NFKB1, SOS2, CREB1, PLXNB3, CACNG2, GNG2, DRD2, SARS2, TPM3, IL1RAP, ATP1B2, PML, PPARA, ALOX15B, PIM2, GPX5, NECTIN3, NTRK2
